Gene lists read by software from the paper's tables and supplementary files (Rummagene). Names were converted to human gene symbols, whatever the organism studied; row order is not kept.

Genes (16): EPAS1, SFXN5, HIF1AN, STEAP2, LTF, SLC25A37, TFRC, SCARA5, CYBRD1, ABCG2, HFE, ISCU, SFXN1, SLC40A1, STEAP1, ALAD
Column: v1.xml-Table_2-Symbol

Paper: PMC3206152
